Gene lists read by software from the paper's tables and supplementary files (Rummagene). Names were converted to human gene symbols, whatever the organism studied; row order is not kept.

Genes (10): ATP5PF, F10, F11, F12, F2, F3, F5, F7, F8, F9
Column: molecules-27-01450.nxml--Unnamed_0
Caption: efficiency were selected as dependent variables. The software found 13 formulations as expressed in **Table 1**  Observed responses of different formulation batches on the basis of independent variablesFormulation Code (FC)F1F2F3F4F5F6F7F8F9F10F11F12F13 *

Paper: PMC8878222
